Paper: PMC6511189
Source: Rummagene, which extracts columns of genes from supplementary tables. Genes are given as human symbols even where the study used another organism, and not in the table's order.

Column: 13148_2019_665_MOESM1_ESM.docx-0-TF
Caption: expression. Therefore, we searched for TF putative binding sites encompassing the WBC significantly associated ZBTB**1**  Putative transcription factor (TF) binding analysis of the blood cell count specific CpG units. Transcription factor predicted to bind to blood cell count specific CpG units. (DOCX 13 kb)
Genes (10): E2F1 FOXP3 GCFC2 GTF2I HNF1A HNF1B PAX5 STAT4 TF XBP1
